Paper: PMC13782207
Gene lists read by software from the paper's tables and supplementary files (Rummagene). Names were converted to human gene symbols, whatever the organism studied; row order is not kept.

Column: v1.xml-TABLE_2-Gene
Genes (6): BGLAP COL1A1 GAPDH PPARG RUNX2 SPP1
